Paper: PMC12891519 (part 1 of 2)
Source: Rummagene, which extracts columns of genes from supplementary tables. Genes are given as human symbols even where the study used another organism, and not in the table's order.

Column: 43856_2025_1362_MOESM4_ESM.xlsx-BedRest-ensembl_id
Genes (1812): HIPK3 POLR3K ATP5MC1 PGP MTMR1 STAG1 DHCR7 OR2H1 WBP1L PDK4 POLD2 FASTKD4 SIX2 RAB11A ZNF227 GPHRB NDUFS2 CMYA5 TNKS UNG CT83 PHIP AFG1L GP5 LAMP2 GADD45G ZNF423 RNF13 GPT SLFN5 IPO13 FAF2 ASB4 PDHB MCRS1 NEDD4L PRPF6 TGS1 GTF2B ATG7 IKZF5 RASA1 GATB TP53INP1 PNPLA6 CYCS SIRT5 PALS2 CALCB C6orf62 PRPF40A EXOSC10 PRKAA1 DHCR24 PPIL4 AQP7 PDCD4 TIMM13 ARHGAP23 MBNL1 CTPS2 KDM6A NUP37 ASXL1 NDUFS6 DCDC2 FIP1L1 UFL1 EFCAB7 DSTYK LBP PARP14 CENPB GET3 ATF7IP AFDN VMA21 OPN3 WDR37 ZYG11A AMPD3 EXTL3 CRNKL1 PDE5A MYL2 PLCXD2 COL28A1 SLC16A3 C5orf58 CRISP3 PLIN4 SP3 RNF187 TEAD3 ELF1 NWD2 RXFP1 GPATCH2 SLC7A6OS PACSIN3 SMARCC1 DNAJC4 UQCRH RILP HEATR5B GYS1 SLC9A1 TUBE1 NUDT22 NINJ1 FAM78A CLPP HRC DDI2 RPL41 RIOK1 ZDHHC3 GPR158 THRB SMC5 BRF2 KDM5B ZNF33A CCT4 PNN F11 OR7G3 SIK3 PAPOLG NEK6 KIF16B ZNF280D PLRG1 ARHGAP35 SYNJ2 TRHR CIRSR RSPO2 VEZT TAF1 FSD2 USP18 TRIM72 PSMB4 PTP4A1 PLA2G1B ILKAP HIGD1A ACRV1 DYNLL2 ZW10 SERPINC1 PPM1J MAP3K7CL WNK1 IMMP2L TIMM8A POMGNT1 CA13 GLRX5 ACSS1 BSDC1 TP53INP2 CDK11B TRA2A MRS2 NPAS2 YPEL5 PXK THAP4 ACSL1 RUSC2 NR1D1 POLDIP3 NFE2L2 FAH PAN2 KMT5B TOMM40L HSPH1 RLF APLF LUC7L FOXJ1 H1-2 PDE4C PNPO CA3 MTREX PPHLN1 PPP2R5B COQ10A EEFSEC DNAJB8 CHP1 CCNL2 FGF13 COPG2 ZBTB7A STK33 SLC25A23 KDR NUP107 NAA40 CCDC14 TMEM134 CYC1 VEGFB SLC38A7 MTCL1 PAMR1 PBX3 PLEC NDRG2 KIZ CPSF6 ARPC5L ACTMAP NINJ2 MED30 CDK16 BOLA3 PKNOX2 G6PC3 SATL1 ANKRD9 OR4F6 AKAP13 CTNNBL1 CERS5 ATG14 AGAP2 THOC1 PPFIA4 CALCOCO1 OCRL DHRSX COX7A2 GCSAM UVRAG CHIC2 SEPSECS ACAD8 APOO TRNAU1AP WDR13 SESN1 SRRM1 MRPS22 SPPL2A LRRC23 KMT2E CTSF PDSS1 METTL22 NDUFB1 TLR10 HSPB6 UGT1A8 PRAG1 CBR1 PLIN5 CUX1 SLC25A33 BCL2 IL17D NDUFV1 SKIC3 CNOT8 STAT2 TXLNG ZNF808 UCKL1 DUSP8 GPD1L OR14J1 FAM91A1 ZNF358 IFNGR1 GSTM4 PERM1 SCAF8 RC3H1 GLT6D1 PIGL COPS9 NDST1 ACP2 SNW1 POLE4 ADD1 RGP1 GALM MPC2 PPM1H SYT2 PECR RBMS3 FBXL20 BRAP RAPSN SYNGR1 CHDH CXCL3 CCDC141 ASPM COQ6 ZFAND5 UQCC5 TECRL PDHA1 ASB18 MRPL37 REL ALAS1 CENPC ZNF672 SRSF3 DLST MET IL1A KIAA2013 TMEM131 HSPB3 CILK1 SVIP FAM216A CKMT2 MRPS16 TSPAN8 SMPX TIMM22 SERP1 DNTTIP2 SUPT16H MYOZ2 ZNF354C PAAF1 ANGPT1 ADPRM TPR MYBPC2 SLC16A10 SSNA1 KAZALD1 SEC63 CCNG1 CCDC167 SEMA6C PTPN2 LAMTOR2 SNRPA1 RHOJ ZFP28 NEK3 CWF19L2 CITED4 ESR2 RASGEF1B ZFP90 VPS13B CELF2 C2CD3 STATH SCN2B EPYC MYO5C NUP210L SDHB CDK14 FAM76A ZNF791 TOP2B SMG1 HMGXB4 H6PD CLCN6 EBP ANK1 PIK3CA DNAJC8 POLH NUTF2 PTGES2 CCDC174 PPARGC1B CMSS1 ANK3 TCEA3 SLC25A11 SLC25A4 UBL4A GRIP2 GARIN1A OR6T1 NDUFA10 SLC25A39 MED4 SNTA1 QPCT CDC73 GALC RBM20 CCNYL1 BAMBI MRPS15 IRF2BPL STYXL2 TAS2R7 SUCLG1 GAA FABP3 DBI ARGLU1 DVL1 HOXC4 ATP6V0A1 PRDM10 TAF1L MCL1 BDH1 UQCR10 PRMT3 ARHGEF10L DHX15 LSM10 LEMD3 ELP2 TRPC4AP MN1 RELL1 OR5AR1 HNRNPM RAD18 WDR48 DENND4B RALGAPA2 ADAMTS4 ANAPC15 P2RY2 ANKLE2 ETFB GPNMB TNNC1 OR5B3 OR4D2 PLEKHH1 LNPK NGDN GDAP2 UMPS FREM2 TECR DORIP1 RASA2 SLC25A15 HYAL1 CNNM4 ADPGK GUCY2C ACOT11 TRA2B ARAF MAMSTR PFN1 CCNC CCL23 FAM204A MEX3A PDCL TCAP MIEF1 EMC9 CEP350 TAF4B APPL2 HAX1 EMC6 NAXD FBXO16 GOLPH3L NF2 MCU ARF5 C4orf17 N4BP2L1 PARP3 ETFA CLK1 FAM76B MS4A12 SIRT4 MPHOSPH10 FUBP3 C10orf67 MSRB2 PDE11A GREB1 CYLC2 RD3L SKIDA1 ZDHHC16 GUCA1C CIB1 TP63 B3GNT4 PCID2 NDUFC1 SEPTIN7 ACTL6A EIF4H CCDC186 OBSCN TMEM268 OSBP2 ANKRD52 GGNBP2 CEACAM7 TBC1D15 SMC6 DPH2 ZNF140 ZFP14 ST8SIA5 VIRMA SLC25A5 TMEM87A GMFB EWSR1 SFPQ GTF3C1 GOT2 DDX23 COQ8A BTAF1 KDM4A PFKFB3 ZNF224 PABIR2 HSPBAP1 PARVB TANGO6 HYCC1 MSRB1 PSEN1 UQCC6 FNDC3A HOOK2 OR10G2 RUFY2 PATJ VSNL1 ADCK1 ZNF830 WDR77 CHCHD10 CYB5R1 PSMD1 OPLAH TMEM164 ICAM3 ATP2A2 MESP1 TUG1 GPA33 AK1 OTP RAP1B PLAA PC MFN2 PIH1D1 CASC3 OGA NDUFB10 NSFL1C TBC1D5 SLC22A23 C5orf46 DMD KIAA0586 NUB1 SUPT20H TLE4 TPPP ARLN ARHGAP32 THUMPD1 SRSF7 SPX TRIM63 FMR1NB PRDX1 FGD6 PDZD11 MRPL58 CEACAM1 NR3C1 MRPL34 COLEC12 ANAPC11 VPS54 MKLN1 MRPL42 RASGRP2 ZZZ3 TIPARP ARHGAP10 ALDH5A1 AURKAIP1 SPR RPS26 PDLIM3 LY96 PROX1 MKRN1 ZKSCAN8 VEGFA RGSL1 SDHA FER MSTN GCM1 RSPO3 RGS7 PPP3CA SDCCAG8 UTP25 RIF1 RSRC2 ANXA2 ZC2HC1A LEAP2 MDM2 TPH2 ENG OR2T1 SGCG LGSN PKN1 MYH7B GLG1 TRMT5 UQCC3 ZNF449 TUFM IFT81 SGK1 MDM4 FSD1L CKAP2L RIGI CSAG1 ACTN3 HSP90AA1 NEK7 LCE6A SRSF5 CAPZA1 DENND4C B4GALT5 NCALD RNF150 NDUFS8 ANGPTL2 SIAH1 ARID4B IQSEC1 DMAC2 SYNCRIP RBFOX1 FST PDXK IRX6 NT5C1A OBI1 KIFAP3 DIAPH2 RSPRY1 RCAN2 CRBN ANO8 ZNF26 NFATC2 SON UXT ITGA6 MAOB PLCE1 CAMLG EFR3B SETDB1 NDUFB7 FHIP2A RBM5 FLACC1 CHRNA1 CHD6 TTC3 ERBB4 TFPI KHDC4 CAPN8 RPGR WDR70 IFNGR2 EAPP PSMD8 ADAM29 KCTD8 YIF1B ZNF347 CIAO2A NDUFA8 TPRG1 ATP13A3 RNF138 MLIP NMUR2 DCLK3 DDIT3 IL32 PPWD1 ECHS1 PPP1CA SNX21 HNRNPLL CEACAM21 KCNB1 MTUS1 MACROH2A2 CA14 CPTP SRSF4 ZNF112 ST6GALNAC5 PER1 DCTPP1 TCF4 MYLK2 ATL2 BRICD5 ELL2 WAC MBP SRSF11 YIF1A BCL6 ABHD1 DLAT WASHC2A TBX3 EXOC4 MAPT MRPS11 YPEL1 GPBP1L1 URM1 GPX5 ABHD11 RFXANK HCCS MCM9 SS18 DHTKD1 SLC31A1 WDR62 ZNF266 TBPL2 SCAP PM20D1 ECSIT FMNL2 TTC17 COX5B XRN1 ZNF292 CCDC50 NBPF26 CNOT6L RNF38 BRD8 ANKRD31 PTGES3 ADGB RNMT ITGB1BP2 GNL2 NKTR PPIH RANBP2 EIF3H TDRD1 TMCC3 RYK ZNF136 BPTF DAGLA SPMIP3 ERCC1 SGPL1 ERLIN1 ABCA5 LRRC43 COA3 HIPK2 LUC7L3 PER2 SLC17A1 VEGFD PPARA REPS1 MEGF10 EGFR NELFCD ZCCHC9 DCAF11 COL4A4 PTPRU MPP1 PDLIM7 FBP2 KLF6 IFNA21 RPP25L PLPP5 USP1 TUBG1 RBM48 NPB TST ZNF37A FOXO3 MBTPS1 FRA10AC1 CREBZF FLOT1 ATP5PD OGDH ZNF197 ZNF706 MLX TMEM208 KAT7 CCR3 DUSP13B CCNB2 ATP5PF ZNF703 MYH1 RAPGEF5 AUTS2 MYH8 UBE2QL1 APOB DNHD1 ZNF491 RSBN1 SIRT3 MRPL4 GNAI3 PCCB OPA3 OSER1 NOP58 AFMID UQCC2 TSPAN17 RAB2B DUSP26 SHMT2 RPE AHNAK SLC29A1 DMTF1 SREK1IP1 PHKG1 MRPS18B MORF4L1 PPP1R3B VPS29 GLDC TNNT1 DIPK1A FAM13C NTMT1 IFIT1 UCP1 ZNF827 IFI16 OR4A5 TIMM21 ATP5MJ SLC2A5 AKAP9 LRRC39 KCNU1 CASP8AP2 XIRP2 DEFB128 XPC NSMCE4A ENO3 PRPF3 EDRF1 TOGARAM2 G0S2 EIPR1 ATXN3 METTL16 ETHE1 ZNF260 MAPK8 HGH1 GPI ENTREP1 SP5 MRGPRG GAS2 CCDC192 CXorf58 RGS10 KCNMB2 NDUFA1 RNF19A STOML3 THEM6 GM2A PPP1R1C OR5T3 SMARCA1 PLEKHB1 GPT2 TMCO5A GADD45GIP1 IGDCC4 TXNDC16 HIF1A SYF2 DNAI3 METTL3 ERMARD PAIP2B ADH1A FAM3C USP53 PALMD ITGAE PTBP1 IQCB1 THAP2 SERPINF1 NONO SH2B1 CHRNA7 NACC1 GAPDH MRTFB SLC25A17 IDH2 MED6 RBMX ARHGAP26 HDDC3 COPRS IPMK IDS ATP5ME CDC23 MYPN GXYLT1 SLC38A4 OR56A3 BCLAF1 NOS1 GPR85 ALG10B GABRD ARID4A ENOX1 FAT4 HMBS PNISR HK2 DPH6 TEAD1 MTSS1 BAG6 FAM149A RBM41 SPTB PTPRR NEDD4 SLC35E4 PRPF39 SIKE1 AMIGO1 IGSF11 ESYT2 RPA1 FBXO40 MAX ZNF160 TAF1D FBXW5 ATG13 PINK1 TOR1AIP1 LETM1 POLK NOSIP HSF2 EAF1 IMMT ABCB8 CWC25 UACA MCMDC2 NDUFB11 PHF3 SMOC1 SUOX STAG2 ZNG1C TRIM41 ALDH9A1 CYLD NDUFA12 CWC22 PHF11 ACVR2B ABCA1 MDH1 EZH1 CDRT15L2 PWP1 ADAM10 ATP9B MPHOSPH8 AFTPH PRKAA2 ZNF615 PDS5B SPART AIFM1 ZNF441 SPMIP2 NCAPH MTOR KCNJ14 KDM5A HMOX2 ZNF226 CUEDC2 AKAP1 NDUFS5 HNRNPR NFKBIA PIR TANGO2 RNF157 SGCB ZDHHC6 IFI44 RITA1 ST3GAL1 PPP4R3B RHEB RFWD3 WIPI1 ATG4D TMEM120B CREBRF INPPL1 SPIN2A ATOSA TPM3 ADAMTSL5 MASP1 FBXW12 PBRM1 PICALM RAPGEFL1 SLC2A11 APEX2 OSBPL1A CREBL2 ANKRD36 PNPLA4 CASQ2 FBXL4 CBFB RILPL1 SYNPO NSD3 SLC25A30 PHF7 MOGAT1 SCRT1 ITCH UNC50 OXNAD1 PRUNE1 HNRNPK ADRB1 DNPH1 IDH1 MAP2K6 ZCCHC7 PLEKHH3 CLTB PKNOX1 RNF10 ATP5MC3 SMPD1 PTBP2 KLF13 ATP5F1B CUTA LSM4 PAXBP1 ETNPPL SH2B3 DNAJB14 HNRNPC CCDC28B CHAD PATE4 AADACL4 ALG3 USO1 MIB1 KLHDC8B ARF4 TOPORS IVD C1QBP SP4 SLF2 PGM5 BTBD8 ZNF337 CYB561D1 MYH7 PSMD11 NLRX1 CCNL1 ZNF234 SUPT6H PTRHD1 FOXJ3 AKT1 CLUH PXT1 NPM3 ZNF106 FBXO8 RAB3A SLC25A27 UBXN7 FAM177B MRPS7 ZNF148 TIMM50 MCM7 TYRP1 CHRDL2 ST13 UFD1 SAYSD1 MYH2 KLHL27 HBP1 SHISA2 SBK1 SLC41A1 AATF BSG PREB MYORG TUBA4B IL1RN ATP11B XRN2 CLCA1 DCXR FARP1 PHKG2 PTBP3 LIPE ANKFY1 ARMC7 ECPAS RAB21 PARN GAB1 SH2B2 PLAC8L1 GPALPP1 EXOC2 AHCYL1 CLEC4D ZNF143 C3 TM7SF2 METTL4 PIAS1 ATPAF2 MRPL15 NDUFB3 ATP5F1A PER3 PLXNA1 MLXIPL BRIX1 SLC33A2 HNRNPD SMC3 MUC3A RPS27L NME5 CIART MYLIP TBX1 KLHL34 ARRDC2 ZRANB1 SWT1 SLC12A2 SPANXN4 ECD NAPB RBM25 SECISBP2 FASTK R3HDM1 SNRNP25 GOLGB1 ITGA9 LIX1L ZDHHC17 MKRN2OS DYNAP KRTAP19-3 ASB10 TMEM260 RBFOX2 TMPRSS12 DDX50 COMMD9 SCGB1D2 MED8 MDH2 ELP5 FUBP1 UQCRHL ART3 SPATA25 MUL1 EIF3E NAF1 ZNF766 THAP11 ZNF30 MMP15 MRPS18A COPZ2 EGF CENPO TNNC2 BAZ2B NR1D2 DCAF16 PAN3 DTD1 LMOD1 ROBO1 UBE2T MED28 PDGFC CKB SLC26A6 WSCD1 TLE1 TAF5 VEZF1 ESRRA TRIM32 RBM6 DDN NDUFA2 TEF ZC3H6 KPNA7 ACVR1 NFYC SFT2D1 GMEB1 TRIM55 HCFC1R1 DCLK1 MYL3 MACROD1 GPD2 RBM4 RORA INPP5J APBB1 CALML6 RNPC3 ZNF84 CDC34 GDPGP1 THG1L ACO2 CHST10 ANKRD10 POLE MMACHC DAPK1 KIT PTF1A KLF10 ESRRB RHOBTB2 FRS2 EFCAB14 TMEM120A CPNE1 PTPN11 INO80 SHQ1 USP3 NDUFS3 TUBA4A RPUSD3 NPR2 MRPL21 SSR4 PHB1 HNRNPH2 GMCL1 EIF3K TMEM171 TTYH2 RET ATRAID CDK5RAP2 KIN COX10 RANGRF FANCC ATP5PB WRN MAP6D1 KLC1 SNRNP70 NDUFA6 RHOBTB1 ERAL1 C6orf136 CSPP1 DESI1 CTCF TULP3 STAT5B DDX17 GOT1 FANCL PTPN1 FOXP2 HNRNPA3 SLC17A2 TMIGD1 ATP2C1 WTAP DUSP1 BCL2L12 BACH1 RTP2 TACO1 UQCRC1 COX5A CEP41 TSPYL2 RFTN1 CCDC38 ANKRD12 ZNF107 PIP5K1C MARCHF6 LRRC52 FBXO30 INTS8 SLC25A13 CALCOCO2 GPATCH8 COL4A3 NAE1 MBTD1 LYSMD1 HINT2 FTCDNL1 RB1CC1 MROH8 DEXI ENGASE FBXL3 DDX27 RPL21 SLU7 SLC6A8 MACROH2A1 METTL14 KLC4 BUD13 MATN3 DHX9 TULP4 CTDSPL2 PPIA AREG DDO ZFP62 COQ9 SYNRG SLC30A7 BOD1L1 EIF4A2 PHTF2 RNF123 CRY2 SIRT1 UGCG RPS6KB1 C9orf72 SFSWAP UQCRQ SLC20A1 THADA MRE11 ZNG1E SIN3A NEMP1 MRPL27 RFX3 PIBF1 TRIML1 ABCC6 ZFC3H1 LDHD SPTLC1 CLK4 UBE2G1 COX6B1 FBXL22 SAG ENOX2 ALDH1B1 EHBP1 RBM26 ATP5IF1 TERB1 EPC2 PRPF19 ZBTB20 HAUS2 ORC3 CTSA ZBED3 EPB41L4B ASB12 DEK PGRMC2 MICOS13 PAFAH2 SCGB2A2 PITPNB NAXE POLDIP2 RIPOR2 ASCC2 RBM39 ATP5F1C ADH1C TMEM237 CATSPER3 TNIP1 SGMS1 PDE4A PPIF VCF2 PON2 SP1 PGAP1 MGME1 LRRC3B LIMCH1 PM20D2 NDUFA3 PDGFB PUM2 MGST3 NFKB1 ATOH1 PRICKLE3 WDR75 ZP4 RAPH1 OGFRL1 NOVA1 PARD3 ACBD3 FOXN2 OGT RMND5A TBCA CDC25A ECI2 RNF5 UBXN6 SCFD1 ADCY9 USP40 MRPL11 KLHDC1 GRK2 GBX1 SCAPER LYNX1 BEST3 USP35 HERPUD2 B3GALT4 TAFAZZIN SELENOP MAPKAPK3 FGFR1OP2 PCTP MYL12A TMEM53 PYGO1 HELZ PRDX5 FOXP1 ACAA1 SRBD1 PGAM2 RSL1D1 INHBE HES1 SNAP23 FRMD6 MRPL2 FABP12 BCKDK CREBBP RCC1L ZRANB2 PA2G4 GRHPR SLC16A1 PITPNM2 TIMM44 TNIK USP19 PCBD1 ICMT ZNF326 AGR2 VKORC1 CSNK1A1 NDUFS7 SLC25A44 NOP10 CRAT NDUFAB1 U2SURP HAGH ETNK1 HNRNPDL LMO1 AKAP5 ZNF420 CD164 HMGN2 P2RY6 CCDC110 ZNF273 CLNS1A ST6GALNAC4 PRXL2C MYL6B PLEKHF2 SAMD13 OSBPL9 H1-4 SIX1 GPR149 RACK1 SLC2A4 VIPR2 FCHO2 FAM184B NBPF10 NUMA1 ZNF567 WEE2 LRRC14B PAQR4 TWF2 TPI1 USP6 PPME1 ZNF778 TNNI1 WDR35 PTPRA HOOK3 NAP1L1 CDCA7L SEC31B FAM174B LSM6 CXCL1 TTC21B HIVEP3 OAT CPOX RBM33 TEX2 AKR1B1 FAM120B NOLC1 POLI CENPV ARMC3 PABPN1 KIDINS220 NDEL1 UBAP2 CXCL14 RGS3 KIAA0319 HADH PSPC1 H3-3B OR10K1 ANKRD27 GDA AQR NEURL2 CDK5 CENATAC FN3K FILIP1 FGF6 SKP1 UBL7 MRPL41 TIMM23 LDHB DEFB134 SRL KIF27 C3orf18 OIP5 UQCC4 TP53 SLC17A4 DDX20 OPHN1 RAE1 LIPI CCR7 NUCLEOLIN BTF3L4 TTPAL PCBP4 SH3RF2 ENDOG PKM ADH1B GPLD1 KGD4 KCTD12 ATXN7L2 HDAC4 CFAP251 TXN2 IL11RA TET2 MSL3 EPC1 ACSF2 SLC25A19 FIBP SF3A3 HMBOX1 IL23R CEP63 SHPRH MRPL35 PRPF38B KRTAP10-11 NUDT21 YTHDC1 SOX6 DNASE2 LIMA1 ZSCAN30 ALPK1 UHRF2 RHOB RRAD SPAG9 BAZ2A LAMB3 UBQLN2 SLC49A4 CPT2 FHOD1 PIGG ATXN1 CRIPT LDB3 COX4I1 FGF9 SMG5 UQCRC2 SBF2 EIF4B TIRAP CMBL FFAR4 BTBD3 H2AC6 XPO1 DMAC1 TMPRSS11E ERBIN CDC42EP3 ACTN2 DEFB118 PPP1R14C MTHFD2 LDHAL6B ZNF184 ZNF768 ACADVL ABI1 PTPRO SMIM3 KRT28 ISOC2 GSTK1 APOD OR6M1 LMO7 CMC2 REST FAM78B KIAA0825 PGM1 OR6N2 RARS2 SFXN5 NUDT6 SAFB2 INCA1 PFKFB4 TMEM183A NNT PHGR1 GTF2IRD2 TCN1 DLX2 PIKFYVE ZC3H11A ARSB NCOA5 ZFX EHD1 SH3KBP1 ZNF430 ERMP1 SHISA4 RAB2A TSPAN33 PAQR9 FOXO1 SLC38A9 ADCK2 SLC7A6 ATP2A1 ACTR1B RBPJ PPIG LMLN CCDC28A NMRK2 ANO6 BCL9 MRPS12 SSU72 PUM1 DUSP11 FXR1 EXTL1 PRKAR1A ARHGAP28 MXI1

Column: 43856_2025_1362_MOESM4_ESM.xlsx-BedRest-symbol
Genes (1807): EFR3B CYLD ZNF260 MDH1 TERB1 CDRT15L2 MDM4 BRD8 RET AFDN MTOR HDAC4 GMFB NDUFS2 SDCCAG8 NDUFC1 ZNF830 ATP5F1A POLR3K ERMARD GPLD1 ZDHHC16 RITA1 PIAS1 CWC25 OR5AR1 KCNU1 GLRX5 SLC2A11 UTP25 GAS2 DHCR7 CKAP2L GALM NEURL2 MUL1 TTC3 SHQ1 SSNA1 PPME1 ZNF354C TCAP IMMP2L AKAP5 TCEA3 MBTPS1 KDR MYO5C GRHPR GNL2 CCDC39 ST6GALNAC5 HNRNPD SCAPER AKR1B1 DNPH1 BRIX1 ZFAND5 SP5 ELF1 WDR35 RBMS3 SHISA4 SNW1 SUPT16H PER1 TXNDC16 C6orf136 RBM5 COX6B1 PDZD11 RASGRP2 CASP8AP2 OR56A3 UBQLN2 GPX5 RORA LIX1L LMOD1 PTGES3 ZNF266 C4orf17 ITCH RPA1 SLC38A9 KDM4A MCM9 IL23R USP35 CLUH TAF1D RSPO2 NAXD TNIK ENG MACROD1 SUCLG1 MRPL21 CHRNA1 ACSL1 SPANXN4 NFE2L2 FGF9 NPB PAFAH2 MRPL35 ANKFY1 MATN3 SNX21 LSM10 FBXO16 SS18 SLC33A2 UVRAG PYGO1 MEGF10 ATP5IF1 SLC38A7 FAM78A UBE2QL1 RELL1 H1-2 RGS7 ANO8 PITPNB EIF4H INCA1 PTPRR CSAG1 LYSMD1 PRKAA2 HAGH FBXW12 ATXN3 IFNGR1 EIPR1 MRE11 RNF10 HGH1 PITPNM2 FAM184B PPFIA4 CIART YPEL1 MED30 KIF27 WNK1 UHRF2 CRISP3 PAXBP1 MGST3 PRKAR1A ATG13 RANBP2 PIKFYVE ATP11B FOXP1 CCNL2 FABP3 ZNF430 CCNL1 WDR13 RCC1L SIX2 TAS2R7 MOGAT1 NUP107 MYORG TMIGD1 SCFD1 COQ8A ATF7IP UMPS KCTD8 ICAM3 GLT6D1 LAMTOR2 NDST1 GDAP2 HYAL1 KIT UBE2G1 GET3 XRN2 BPTF MACROH2A1 SHISA2 MSTN OPHN1 TLR10 SP3 CTCF RBM25 PERM1 ADCY9 KIZ APBB1 TFPI SLC35E4 IFNA21 PER3 DIAPH2 BTF3L4 PPIH SCAP MBTD1 PRPF19 DUSP11 FN3K TECR ERBB4 SLC25A11 MRPS18B SMARCA1 PPHLN1 TMEM237 VPS13B ITGA9 HNRNPK ANKRD10 PATJ TEAD1 MICOS13 CALCOCO2 MAP6D1 PHTF2 DUSP8 ITGA6 NLRX1 CRAT MTSS1 PARP14 TIMM13 CCDC186 SEC31B ATXN7L2 HSPB6 FBXL22 RASGEF1B RAE1 APOD SCGB2A2 FMNL2 DDX17 GNAI3 SIK3 PLEKHH3 ZBED3 PREB INTS8 ICMT DDX23 ZDHHC6 TMCC3 GTF2IRD2 PLEKHH1 GPD2 GPBP1L1 TUBA4A NDUFA10 RILPL1 MED28 DUSP1 HMOX2 OPLAH SMIM3 NUDT22 VKORC1 OSER1 DDX27 USP19 ZNF30 ENDOG SLC17A1 GBX1 DCTPP1 ZCCHC7 NF2 MSRB1 RHEB NOP58 GGNBP2 IL17D SUPT6H DDI2 MYL6B ASXL1 RPS26 NDUFB11 UQCC5 SLC25A39 HEATR5B WASHC2A PGM5 ADH1A NDUFB7 MAPK8 GPD1L TAF1 ZNG1E AKT1 ZNF226 ZNF197 AFTPH POMGNT1 PAAF1 BOD1L1 ATP2A2 MTUS1 MYL12BP2 ETHE1 DCLK3 TTC21B GCM1 NSMCE4A RBMX FOXP2 PXT1 SNRPA1 MYL2 MKRN1 PRAG1 ARID4A COMMD9 CHRDL2 ARMC7 FAM204A BCL6 RGSL1 INO80 OSBP2 PTPN2 OR10G2 SRSF11 TOGARAM2 CREBZF ACRV1 SAYSD1 LUC7L HIGD1A G0S2 ORC3 EFCAB14 SRBD1 SLC9A1 FRMD6 APOB SLC25A33 RNF5 R3HDM1 NFKBIA CDK11B CLK1 ADD1 CDC25A ATP5PF CCT4 OR7G3 WDR77 COX4I1 ERBIN CCDC110 GSTK1 H1-4 LIMA1 UQCC3 RNPC3 PTF1A HSP90AA1 LSM4 FHIP2A ZFX MORF4L1 ACADVL PLAC8L1 ZC3H6 RPS6KB1 SNAP23 EMC9 TANGO6 OR6T1 SLC31A1 HNRNPR INPPL1 SGCG LIPE PDXK PPIL4 PPP1CA NNT P2RY6 ATP5MC3 PCCB ATP5MC1 SATL1 UQCRH SYNPO MEX3A MYH2 RGS3 CCR7 LCE6A FGF6 DNTTIP2 ZKSCAN8 PHF3 NDUFB3 NINJ2 MAPT CSPP1 STATH PROX1 PRPF6 SP1 ZNF420 OR6N2 ANO6 FBXL3 FILIP1 TRIM41 XPC PXK NFYC CLPP PRPF40A CYCS TSPAN8 SPAG9 MRPL58 ARHGAP32 SAFB2 ZNF766 RBFOX2 LDHAL6B PHKG2 RNF150 MED6 MRPS16 SDHB KLHL34 PFKFB3 ACTL6A PALMD HNRNPH2 CSNK1A1 ABCA5 NPAS2 SPTLC1 MKLN1 MLXIPL DUSP26 NUDT6 C1QBP ETFB PLEKHB1 IL11RA SF3A3 IRX6 ITGB1BP2 DIPK1A ZNF827 PLAA EBP ZFP62 SESN1 THADA VEZT TOPORS ALAS1 COL28A1 SLC26A6 ATPAF2 YTHDC1 BAMBI ENOX2 WEE2 TP53 TNNI1 SFT2D1 HMGXB4 CHRNA7 CXCL14 CLNS1A DNAJB14 SPR NDUFS7 PCTP ABI1 ESYT2 PWP1 SLC25A19 ATP13A3 SLC25A27 PABPN1 CPOX UQCRHL IQCB1 SNRNP70 INPP5J PDE5A TTYH2 UBL7 MYL3 MMP15 LRRC52 ZNF37A OR4D2 TPRG1 BCKDK ACBD3 CMBL RPE RAPSN GADD45GIP1 NDUFAB1 AIFM1 METTL4 ZFP90 EEFSEC DDO ANKLE2 SYT2 OTP TMEM268 XPO1 SLC25A13 RTP2 TOMM40L SCRT1 SIRT4 NDRG2 OGDH ELP2 EAPP KLHDC8B PLA2G1B ECSIT PSEN1 ANK3 MS4A12 ZC2HC1A ATG7 OR5B3 COPS9 MDM2 DHX9 ANKRD9 ZNF615 MYH1 HYCC1 PNN COQ9 TOR1AIP1 PACSIN3 RAB21 FAM78B EIF3E SLC25A30 PPIF MAMSTR SMARCC1 RFX3 KLC4 SPMIP2 ETFA CWF19L2 SBK1 ZNF107 SLC25A15 TAF5 COX10 SLC12A2 CXorf58 CENPC TRIM55 RD3L ZBTB20 CHIC2 SUOX RASA2 SIKE1 PRICKLE3 ABCA1 PIP5K1C ANAPC11 GLG1 NDUFV1 TYRP1 MRPS22 CKMT2 CCDC50 NCOA5 YIF1B OR2T1 CASC3 MIB1 CPNE1 PIH1D1 SRSF7 POLK HINT2 NAP1L1 ARSB SRRM1 HCCS PLCE1 FUBP1 ST3GAL1 ARF5 EIF4A2 SGMS1 BCL2L12 ARMCX5-GPRASP2 TIMM21 ESRRB RNF157 ZFC3H1 RSL1D1 IFI44 GP5 ABCC6 NEK7 PDLIM7 ZW10 LDB3 RILP MPHOSPH8 SYNRG CHAD MET BDH1 FBXL4 SWT1 OR5T3 RBPJ UBAP2 HSPB3 POLE HERPUD2 ZNF33A CCDC14 OIP5 ADH1B DYNAP ENGASE LEAP2 NOS1 NMRK2 UQCRC2 OR6M1 NFATC2 PFKFB4 CAPZA1 KIAA0319 UNG DNAJB8 AKAP13 SELENOP LGSN BTAF1 CWC22 SHMT2 MKRN2OS TMEM87A DMD B3GNT4 SSU72 CDK14 PA2G4 NPEPL1 ECD ZNF136 RBM4 CT83 SLC25A44 HMBOX1 SGK1 PSMD11 LMLN ZNF160 ARID4B METTL14 SH2B2 FFAR4 MPHOSPH10 ADCK2 RBM20 KIF16B TIMM8A ZDHHC3 CHDH CYLC2 HMGN2 PCBD1 ART3 PLIN5 CCDC174 FCHO2 GUCA1C ASB18 ARHGAP35 OGA IQSEC1 OSBPL9 MLIP PARD3 FOXJ1 HELZ TP53INP1 GADD45G KDM6A CHP1 VIRMA SLC6A8 PSPC1 KIDINS220 NELFCD LRRC43 ADAMTS4 ANGPT1 STAG1 MAP3K7CL SLC7A6OS FBXO40 GPI PPARGC1B ZBTB7A KLF10 NR3C1 MACROH2A2 AATF PRXL2C PUM2 ALDH9A1 ACTN3 MRPS15 ZNF347 TMEM164 RHOBTB2 KLF13 TEX2 FANCL CALCB OBI1 HADH EDRF1 TRMT5 ADAMTSL5 PPIG DLAT COQ10A TGS1 EHD1 MPC2 RAB2B RBM6 GARIN1A NCALD B4GALT5 COL4A4 RMND5A CHST10 SRSF4 TST CBR1 PDLIM3 LMO1 EMC6 TRNAU1AP BOLA3 RNF13 CHCHD10 PDS5B KLHL27 TUBE1 TMEM134 PDSS1 CTSA AQP7 HNRNPDL USP6 ALG3 ACP2 DDX20 TIRAP DPH2 TDRD1 DCLK1 CENPB UBE2T PIGL ACAA1 SIRT1 MYPN C9orf72 SLC25A4 KGD4 COX7A2 METTL16 PTPRA MAPKAPK3 NR1D1 RB1CC1 PCID2 FBP2 AREG FGF13 ATP5MJ ZNF234 WDR48 SPART MTREX OBSCN SLC2A4 SMG5 TOP2B SYNGR1 DLX2 EXTL1 ACAD8 PRUNE1 CDC34 WBP1L SKIC3 HOOK2 GOT1 METTL3 FMR1NB DHTKD1 IMMT SRSF3 ASB10 PIGG ARMC3 SLC22A23 AKAP9 ERCC1 ZNF337 FBXO8 WAC PTGES2 AHCYL1 LETM1 SEC63 RGS10 DENND4C TMPRSS11E SGPL1 FBXW5 PIBF1 MRPL27 DEFB128 RHOB CLEC4D MED4 SCAF8 DCAF16 KRT28 TMEM208 ZNF292 DENND4B ZNF273 ATP5PB GPATCH8 BRAP CRIPT KRTAP10-11 SIRT3 TACO1 MIEF1 DBI RAPGEFL1 SLC17A2 ZNF768 HES1 ZNF84 AGR2 SLC30A7 SLFN5 MYBPC2 GPT2 COPZ2 RBFOX1 RIOK1 ELP5 CDC23 DLST FLOT1 NDUFB1 OPN3 ADGB FAM76B ATP5F1B MBP ASPM WDR62 GALC PGAM2 POLI PER2 KHDC4 KIAA2013 IFIT1 RBM26 PM20D2 IFNGR2 THAP2 SPX ECHS1 FOXN2 FIBP ARHGAP10 NDUFS8 TULP4 TXLNG ANKRD31 CCDC28B ZNF112 CD164 MRPL42 FAH CERS5 EWSR1 GOLGB1 CCNYL1 LDHD TRA2A LRRC23 KCNJ14 UBL4A ZNF106 FER RIF1 SRSF5 ZNF227 PLEC TIMM44 FAM13C GMCL1 TMCO5A NR1D2 OPA3 EIF3K STAG2 STOML3 KPNA7 BACH1 ENOX1 ZNF778 IL1RN APPL2 TP53INP2 AGAP2 SIRT5 PAQR4 TEAD3 C3 POLDIP3 TBCA NAPB QPCT MBNL1 PRDM10 UQCC4 FANCC ALG10B CA3 SLC25A5 MESP1 RPUSD3 KIAA0586 MTCL1 EAF1 SH3KBP1 VPS54 CTDSPL2 KLC1 OR4A5 TBX1 NEK6 CDCA7L TSPAN33 VSNL1 XIRP2 LRRC3B MDH2 ALPK1 SVIP RSPRY1 CDC42EP3 MRPL15 VEGFA ERMP1 RAD18 AKAP1 ATP5PD RBM33 PPM1J SMC5 SERPINF1 UQCC2 CEP63 ZNF703 DNAJC4 CELF2 ARF4 CEACAM21 LY96 ARHGAP28 SYNCRIP KDM5A FSD2 GAA MYH7 SLC20A1 PLCXD2 FAM76A ADH1C THRB CNOT6L UFD1 ACTN2 SLC16A3 LBP RRAD ZNF143 NOSIP H3-3B COX5B KCTD12 FGD6 COL4A3 BAZ2B WDR70 FUBP3 FOXO3 SKP1 SP4 LUC7L3 NKTR SNRNP25 HOOK3 SFXN5 USP1 SECISBP2 PSMB4 RAPH1 PGP PRMT3 PNPLA6 MAX TRHR ZC3H11A ZNF280D RNF38 COPRS TAF4B TNKS TBPL2 KIFAP3 MED8 HBP1 GAB1 COA3 RFWD3 PRPF39 PAN3 GMEB1 SCN2B NEDD4 SETDB1 PTP4A1 RAP1B ETNPPL PFN1 UQCR10 CCDC192 C3orf18 CXCL1 APOO GCSAM OXNAD1 SYF2 LRRC39 SKIDA1 DNASE2 KMT2E NOLC1 TECRL DAPK1 CIB1 YIF1A CDC73 FAM149A PPP4R3B ERLIN1 CCNC PARP3 KLHDC1 TNNT1 PAMR1 OR4F6 SLC25A17 ANAPC15 NBPF26 MRPL4 IDS NDUFA2 ASCC2 ZFP14 ANGPTL2 ENO3 PARVB PKM LAMP2 SLC16A1 PSMD8 PPM1H SUPT20H FRS2 IDH1 HCFC1R1 TRA2B PKN1 ATXN1 SGCB NDUFA6 BCL9 MRPS11 FGFR1OP2 ANKRD12 TET2 CATSPER3 MYLIP SMOC1 CEP350 OSBPL1A DMAC1 ZNF567 WDR75 PGM1 ANK1 ASB4 BAZ2A COQ6 PLEKHF2 ARAF PPP2R5B HIPK3 LNPK UCP1 EPB41L4B PSMD1 MPP1 DHCR24 ZRANB2 MRPL34 SYNJ2 PATE4 CENATAC ACVR1 ARHGEF10L RBM39 FAM120B DCAF11 DMAC2 NACC1 MCRS1 AHNAK CCDC167 TBC1D5 KIN MUC3A NDUFS5 TMEM131 URM1 KAT7 RNMT PINK1 PTPN11 THG1L EPYC PTPN1 ETNK1 TNNC2 TUBA4B GABRD MAOB PAN2 RGP1 TNNC1 CKB NUP37 TP63 AFMID KRTAP19-3 NEK3 NDUFA8 EIF3H SLU7 GUCY2C RUSC2 HSPH1 TCF4 ARHGAP23 CPSF6 RHOJ SFPQ ZSCAN30 EFCAB7 RNF187 ZNF441 DDX50 UNC50 SLC17A4 FBXL20 TULP3 KMT5B METTL22 RSBN1 PRPF3 GOLPH3L MAP2K6 NUB1 CDK5 PHF11 ARLN ESR2 DEFB118 UACA U2SURP SMC6 SCGB1D2 GPR85 PDGFB NBPF10 LAMB3 ZNF808 GPA33 TBC1D15 CREBL2 PAQR9 FAT4 RSPO3 MYL12A THOC1 NUCLEOLIN PDE4C FLACC1 YPEL5 SLC41A1 ZNF706 ZRANB1 BCLAF1 NUP210L ALDH1B1 SAG CPTP MASP1 PDHB PDK4 DEXI PPP1R1C SLC7A6 MRPS12 SFSWAP PC RAB2A RPGR ASB12 ELL2 AURKAIP1 IL32 BCL2 RHOBTB1 POLD2 IL1A PRKAA1 NDUFS6 RUFY2 ZP4 C5orf46 TWF2 ZCCHC9 ADAM10 LIPI FASTKD4 DSTYK POLH SRL ADPRM CCDC28A H6PD ATP2C1 CRY2 NDUFA3 MRS2 TRIM32 ZNF672 GTF3C1 RARS2 RCAN2 ARGLU1 NAXE RC3H1 UBXN6 NAA40 DMTF1 THUMPD1 CA14 MRPL41 SLC25A23 TMEM183A VEGFB FBXO30 DEK ATG14 ZNF26 FXR1 NDUFS3 CTNNBL1 SAMD13 RBM48 NSFL1C COX5A ECI2 TLE1 TUFM FOXJ3 EPC2 SSR4 GPR149 P2RY2 ECPAS KCNMB2 PHF7 ST6GALNAC4 HAUS2 MRPL37 GPALPP1 TAF1L ZDHHC17 GRIP2 IFI16 NFKB1 PHKG1 TMEM171 GYS1 PPP1R14C HSF2 DCDC2 SLC49A4 BTBD8 CBFB BSG WDR37 TPR WTAP HIF1A HNRNPC GPHRB NME5 PECR ADAM29 ZNF224 ANXA2 TPM3 CMSS1 NUTF2 IFT81 RNF138 RACK1 DTD1 PNISR THAP11 CXCL3 VEZF1 HRC NEDD4L FST VCF2 USP53 ANKRD36 ERAL1 TM7SF2 BRF2 SEMA6C USP3 POLE4 UXT ACTMAP NINJ1 GXYLT1 PPWD1 PGRMC2 VEGFD GLDC FHOD1 RBM41 APEX2 MTHFD2 PLPP5 CCNB2 PDCD4 SLC29A1 NOP10 GATB PLXNA1 MYH8 CCNG1 ADRB1 TXN2 IDH2 GTF2B VIPR2 SIAH1 NONO PTBP3 MFN2 TMEM120A SLF2 HIPK2 RASA1 TPI1 CLCA1 CMYA5 TMEM120B GPT RYK UGT1A8 CAMLG CNNM4 ATOSA PGAP1 POLDIP2 GM2A ATP9B ATP2A1 REL NCAPH ACSS1 SPMIP3 INHBE DORIP1 HMBS RANGRF NPR2 ABCB8 STAT5B PTRHD1 ZFP28 SLC38A4 CPT2 PTBP1 STAT2 SPTB MLX PON2 CRNKL1 CMC2 ZNF140 TIPARP CNOT8 CALML6 HAX1 C2CD3 ATP6V0A1 ZNF184 LIMCH1 DESI1 CEACAM7 ATL2 FSD1L CEACAM1 MN1 UGCG CLK4 PPARA G6PC3 COLEC12 BTBD3 UBXN7 SON OCRL CCDC38 SH2B3 SMPD1 CENPV PIR PTPRU ZYG11A LRRC14B MGME1 TRIML1 DDIT3 PDGFC OGFRL1 FASTK SERPINC1 DNHD1 COPG2 RLF RFTN1 PARN NMUR2 ANKRD27 H2AC6 PTPRO HNRNPM GPATCH2 TBX3 TRPC4AP TEF KAZALD1 BRICD5 PKNOX2 USP40 RFXANK FOXO1 EZH1 STK33 PTBP2 DYNLL2 UFL1 NSD3 PCBP4 PDHA1 TCN1 ACO2 ZNF423 PPIA OAT EHBP1 SERP1 TUG1 ACTR1B ACOT11 RXFP1 PUM1 CRBN VMA21 GDPGP1 CREBBP SBF2 FRA10AC1 LSM6 WIPI1 AADACL4 THEM6 GAPDH TMEM53 TTPAL SDHA CCR3 FAM174B EXOC2 CREBRF EXOSC10 TSPAN17 ARHGAP26 ZNF326 EXTL3 PLRG1 SMG1 UQCC6 BAG6 TRIM72 REPS1 NAE1 TUBG1 CUTA RAB3A PRDX5 NOVA1 ADPGK KIAA0825 RPL41 FAM91A1 TIMM50 C6orf62 CDK5RAP2 TMEM260 MSRB2 BUD13 RPL21 SIN3A NWD2 MROH8 CITED4 ROBO1 MCU PBRM1 GDA EGF PLIN4 PIK3CA KLF6 MRPL11 OR10K1 ATRAID C10orf67 FAM3C PHGR1 RNF19A SPATA25 FREM2 OR2H1 SNTA1 IGSF11 ZNF148 ACVR2B TNIP1 NUDT21 GPNMB CEP41 WSCD1 TMPRSS12 PRPF38B OR14J1 PDE4A GSTM4 MRPL2 IGDCC4 PNPO CCL23 ATP5F1C LMO7 CHD6 PPP1R3B CILK1 ST8SIA5 PAIP2B NUMA1 OGT TPH2 MYLK2 HK2 ITGAE FNDC3A USO1 AQR SOX6 ISOC2 HIVEP3 AUTS2 GOT2 NDEL1 LDHB MTMR1 ATOH1 ILKAP TPPP DCXR KCNB1 GREB1 SLC2A5 PBX3 NT5C1A IPMK TRIM63 SEPSECS RALGAPA2 XRN1 WRN CDK16 ADCK1 NEMP1 MYOZ2 RAPGEF5 PM20D1 MMACHC DAGLA VPS29 GRK2 CENPO MRTFB CAPN8 RNF123 FTCDNL1 CYB561D1 PHB1 PPP3CA SREK1IP1 ZNF491 AMPD3 RIGI CCDC141 EXOC4 EIF4B B3GALT4 RPP25L LYNX1 TLE4 SPPL2A TTC17 ANKRD52 CIAO2A MRGPRG FIP1L1 CYC1 NAF1 HNRNPA3 CFAP251 DPH6 PDE11A CTPS2 CA13 HDDC3 PICALM PAPOLG PHIP CTSF DNAI3 BEST3 C5orf58 ALDH5A1 SIX1 ATP5ME CLCN6 DNAJC8 ARRDC2 FAM216A GPR158 ST13 SLC16A10 ENTREP1 ACSF2 MCMDC2 NDUFA12 MSL3 IPO13 CUX1 NDUFB10 SMPX USP18 RIPOR2 DDN ZNF791 TSPYL2 SMC3 SPIN2A NPM3 MYH7B ABHD1 CUEDC2 SH2B1 SH3RF2 FAF2 RAB11A IVD TANGO2 DHX15 AFG1L HOXC4 PDCL REST CALCOCO1 SHPRH APLF LEMD3 FAM177B MCM7 UQCRC1 ZNF449 TIMM23 IRF2BPL DEFB134 FABP12 BSDC1 THAP4 ESRRA AK1 F11 NDUFA1 MRPS18A N4BP2L1 RSRC2 KDM5B ABHD11 DVL1 TIMM22 ZNF358 PRDX1 DHRSX AMIGO1 RPS27L MXI1 MCL1 CLTB PNPLA4 UQCRQ EPC1 HSPBAP1 ATG4D PABIR2 NTMT1 EGFR UCKL1 NGDN PKNOX1 CYB5R1 HNRNPLL FARP1 IKZF5 CASQ2 MRPS7 ARPC5L

Column: 43856_2025_1362_MOESM4_ESM.xlsx-Exercise_Intervention-ensembl_id
Genes (418): HMGB1 PDHA1 MYADM CHGB COL5A1 POLR2C COL4A2 KCMF1 ZNF367 SDHC NDUFA8 TMEM53 THBS4 JPH1 TPX2 HSPA14 WIPF3 PPIP5K1 PHYKPL OSER1 MMP14 MRPL37 SYPL1 TP53INP2 CASC3 COL6A3 COPRS SPRYD4 TPP1 HSD11B1 GATB RPS12 MCM4 PDZD11 RPL15 ZNF32 NDUFAB1 MAGED1 COL6A6 ZBED6 RBP1 DAB2 HADHA SMNDC1 MRPS16 CEP41 GATAD1 MTHFD1 ATP5F1A CCDC59 CD79A PACC1 KDELR3 MSTN TPM4 METAP1D RICTOR COL4A1 EARS2 PRKN LAMB1 NHSL3 PPP3CB CILP ATPAF2 MPRIP ECSCR FBN1 PDHB EEF2K UBE2E3 ATP5MC1 IMPDH2 EGFLAM PLEKHG2 PCCA AIFM1 CKMT2 FXYD5 MRPS27 THNSL1 PCCB RSL24D1 GHITM DFFA VSIG4 COL3A1 DARS2 TMEM38B PRKAG3 WDR77 RPS25 RPL37A MYH13 TNFRSF25 CTHRC1 ASRGL1 COL1A1 SMOC1 USO1 RPL36AL RBM33 MAPKAPK5 RPS15A KLHDC1 MRPL16 ZGRF1 DHFR2 PDCL3 IL17RB NFS1 HNRNPDL TCTA TCEA1 ORMDL1 RPS13 IRF8 LAMA4 SRPX FOCAD ARPP19 CLIC1 LAMTOR1 FSTL1 HERC3 THY1 STK38 ARL5A JAK2 MEX3B CARNS1 TCN2 GMDS ADAMTS15 CBFA2T2 TMEM50B RNF41 SPARC RBFOX1 CDH11 RPL24 FHL2 UTP11 COQ3 MKI67 C3AR1 NAXE CSTB PRKAA2 NAP1L1 KANSL3 SLC25A20 VPS53 IGBP1 ZBTB44 TPBG TMEM106A HK2 ATF4 TCEAL4 CYBB NECTIN1 NID1 MTHFD1L LILRB5 VKORC1L1 OSBPL9 S1PR3 WDFY4 RAF1 ETFA SAMD4A FABP3 RPUSD4 CRABP2 DPH3 CREB3L1 PTGR1 TMEM183A BCAS2 RPS27 DAZAP2 MIPEP OAS2 PRDM10 MS4A6A CD33 UBAP1 IGFBP7 B3GALNT2 PYGO1 DECR1 DNMT1 ITGB1BP2 IMMT SEC24D ACSL1 OAS3 TRUB2 RAMAC MITF CNBP FREM2 SCO1 PXDN LGALS9 COL14A1 PENK A2M SVIP IKBIP DCDC2 MYO1B PCNP RPL22 CCDC80 GET1 CHAF1B PDHA2 UBFD1 ATP5MC3 FAP C1QTNF3 MLYCD RPL30 PLD6 NMRK2 SH3PXD2B PRCP EGF REXO5 NID2 IGF2 FANCI LXN XXYLT1 COX15 ATP5F1C STMN1 ACADVL CGRRF1 RPL14 TACO1 SLC25A34 HIP1 FN1 GOT1 CPT2 POPDC3 PPP6C ADA2 RGL1 FDPS SKP1 LAMA3 ANKRD37 SLC25A35 CD163 THBS3 C11orf58 SEMA4F TMEM44 PGAP2 BCKDHB CS MXRA5 CPSF6 DEK COL8A2 PLP1 ARL4C DHDDS SIAE CPT1A MDFIC GDNF IGFBP4 MAP1LC3C SDHB PPM1L NUDT7 NAGA ODF2 FNDC4 MCM3 FAM220A BOD1 LUM RAB13 FNBP4 EIF3H ANKRD40 MATN2 ATP5F1B ZHX3 PFN2 ADAMTS2 RAD23B COX7A2 EPS15 NDUFS2 FAM20A NDUFB8 ECT2 CD209 LUC7L3 G3BP1 SLC27A3 TUSC3 CEBPG FPR3 LOX APLNR NPL SELENOK EMILIN2 LIPA RHOBTB1 ANKRD12 CTSZ THAP9 GATD3 OTUD6B ME3 SIGLEC1 COL5A2 EHHADH ZFAND1 PLEKHA4 TTBK2 DHTKD1 BGN RPL27 SERPINH1 NIPAL3 NT5C2 ADAMTS12 SUMO3 CAP2 FOXJ3 VAMP8 MAP3K20 CAMLG LRRC17 RPL6 FIBP ANAPC16 MORN4 FAM204A CCND1 USP51 MPI ARMH4 CEP85L MPC1 RPL34 XPNPEP2 PGM2 BTK LRRC51 SLC7A7 COL1A2 GID4 ACAA2 GGCT ATP5PB CHD3 TIMMDC1 EXOSC10 SRBD1 DICER1 MED14 LRIF1 TRMT61B GPR176 GPR137C NUDT16 COLGALT1 LOXL2 P4HA1 LUZP1 CMTM3 MICU1 NDUFS3 ELF4 KIAA1143 UBB TP53I3 AMFR PRC1 PCDH12 GFM2 CAPN6 ASPN OSBPL10 LSM14A ZNF532 CYCS BTF3 DLST ELK3 FNDC1 TOMM40L SECISBP2 VANGL1 E2F6 ZNF292 MARCHF6 TOP2A SFRP4 ARHGDIB MS4A4A UCP2 P3H1 EIF3L CEP20 EIF3E MDH1

Column: 43856_2025_1362_MOESM4_ESM.xlsx-Exercise_Intervention-symbol
Genes (418): NUDT7 VPS53 DAZAP2 COX15 GPR176 FANCI PRKN MCM4 LRRC17 CPSF6 COLGALT1 PDZD11 RPS13 TMEM53 TCN2 RPS25 CCDC80 ASRGL1 APLNR TCEAL4 ATP5PB SPRYD4 MARCHF6 MRPL37 TMEM44 PRC1 PCCA AMFR RAD23B CRABP2 THNSL1 PLD6 OAS3 GATD3 CMTM3 TP53INP2 RPL36AL CYCS KIAA1143 NID1 LUZP1 ACSL1 NAGA FOCAD TP53I3 HK2 GET1 MPRIP NDUFS3 SPARC ECT2 CEP85L TOMM40L IKBIP TRMT61B MLYCD DHDDS PPIP5K1 NFS1 OSBPL10 MRPS16 GFM2 TPBG MPI MS4A6A RPL6 B3GALNT2 DEK KDELR3 FSTL1 IGFBP7 P4HA1 FPR3 PPM1L ARMH4 SRBD1 MKI67 KANSL3 SVIP KLHDC1 RPL34 BOD1 WDR77 GDNF NUDT16 MYO1B EHHADH C11orf58 PRDM10 TMEM183A ADA2 NDUFS2 LRTOMT COL14A1 SERPINH1 MS4A4A DNMT1 SAMD4A ATP5F1A RICTOR FAP VAMP8 CEP41 MSTN DLST TCTA SKP1 PACC1 NDUFAB1 FREM2 EIF3E SLC25A34 JAK2 BTK COL4A1 SMNDC1 MITF LAMB1 CREB3L1 POLR2C ZNF532 RPL27 COPRS ATPAF2 CSTB MXRA5 PYGO1 ATP5F1B ZBED6 DHFR2 CLIC1 SEMA4F TUSC3 MDH1 RSL24D1 SECISBP2 ZGRF1 ANKRD40 RPUSD4 TMEM38B CNBP NT5C2 CTHRC1 ATP5MC3 COL5A2 ANKRD12 NPL UCP2 PGM2 NHSL3 SELENOK CD79A SLC25A35 PENK DFFA EXOSC10 VSIG4 A2M DAB2 LIPA FHL2 ATP5MC1 PDHA1 PDHA2 SEC24D CEBPG TOP2A IRF8 SMOC1 HSD11B1 MAPKAPK5 ZNF292 MPC1 ME3 USO1 USP51 SLC27A3 SH3PXD2B ORMDL1 BCKDHB STMN1 FNBP4 TIMMDC1 MTHFD1 RPL24 ECSCR COQ3 COL3A1 PCNP CD163 MATN2 ATF4 TPM4 ADAMTS15 FBN1 TMEM50B LOXL2 PPP3CB COL6A6 NIPAL3 BTF3 POPDC3 ACADVL PCDH12 NMRK2 RHOBTB1 MTHFD1L UBE2E3 MIPEP CPT1A LAMA3 BGN MORN4 E2F6 S1PR3 OTUD6B AIFM1 LILRB5 LAMTOR1 RBP1 LUM NAXE MDFIC CEP20 ZFAND1 SIAE ARL4C ANKRD37 DHTKD1 ODF2 TRUB2 EPS15 C3AR1 TTBK2 MYADM WIPF3 CGRRF1 MICU1 CHD3 NECTIN1 UTP11 PDHB HMGB1 PGAP2 KCMF1 FIBP THBS3 STK38 GMDS GGCT RBM33 NDUFB8 DPH3 FNDC4 EEF2K ITGB1BP2 PRKAG3 DARS2 HADHA COL4A2 RPL14 PXDN THY1 COL6A3 RPS12 RAMAC GID4 FAM20A RAB13 EIF3H ZNF32 ARPP19 CILP FABP3 SLC25A20 MCM3 SDHB DECR1 SIGLEC1 THBS4 BCAS2 FDPS ELK3 TNFRSF25 FNDC1 EIF3L WDFY4 VKORC1L1 PPP6C METAP1D RGL1 MEX3B RPL37A SCO1 CASC3 SRPX JPH1 EGFLAM EMILIN2 ELF4 COL5A1 DICER1 PLEKHG2 NDUFA8 GATAD1 CS UBB GHITM ZBTB44 P3H1 CCDC59 HIP1 VANGL1 LUC7L3 TMEM106A LRIF1 FOXJ3 CAP2 MAP1LC3C IGF2 ARL5A ACAA2 ASPN CAPN6 ZHX3 CHGB SDHC PRKAA2 PLEKHA4 GATB XPNPEP2 FAM220A CAMLG HERC3 PRCP ZNF367 RPL30 IL17RB CYBB NAP1L1 RPS27 CDH11 LSM14A SLC7A7 CTSZ XXYLT1 REXO5 MMP14 LXN PTGR1 FN1 DCDC2 CHAF1B OSBPL9 CKMT2 PFN2 RPL15 TPX2 ADAMTS12 UBFD1 SYPL1 HSPA14 IMMT PCCB MED14 UBAP1 FXYD5 ANAPC16 PDCL3 LAMA4 MRPL16 FAM204A EGF GOT1 ADAMTS2 TPP1 CD209 ARHGDIB RAF1 TACO1 CBFA2T2 RPL22 OSER1 TCEA1 RPS15A MRPS27 CD33 IGFBP4 C1QTNF3 RBFOX1 MYH13 MAP3K20 SUMO3 G3BP1 HNRNPDL THAP9 COL1A2 ETFA RNF41 MAGED1 IGBP1 NID2 SFRP4 OAS2 IMPDH2 ATP5F1C GPR137C CARNS1 CPT2 LGALS9 COX7A2 EARS2 LOX PLP1 PHYKPL COL8A2 COL1A1 CCND1
